Gene lists read by software from the paper's tables and supplementary files (Rummagene). Names were converted to human gene symbols, whatever the organism studied; row order is not kept.

Genes (5): CACNA1I, CACNA1S, TBXT, CACNA1C, CACNA1D
Column: 41398_2022_Article_1851.nxml--Unnamed_4
Caption: After sequencing of the CACNA**1**  Details of potentially functional damaging variants after the prioritization of resequencing dataSample AlleleATCACNA1SCACNA1DCACNA1CCACNA1I

Paper: PMC8882172
